Paper: PMC8335580
Source: Rummagene, which extracts columns of genes from supplementary tables. Genes are given as human symbols even where the study used another organism, and not in the table's order.

Column: jamanetwopen-e2119132.nxml--Gene
Caption: further analysis, 14 IRGs were identified as survival-associated IRGs using multivariate Cox regression analysis (**Table**)  Multivariate Cox Regression Analysis of Survival Associated Immune-Related GenesPSMC4CXCL13GBP2CCL2PPARGCD79ABCL10FPR1BMP8BCORTJAG2STC2MTNR1BTNFRSF21
Genes (14): BCL10, BMP8B, CCL2, CD79A, CORT, CXCL13, FPR1, GBP2, JAG2, MTNR1B, PPARG, PSMC4, STC2, TNFRSF21
